Source: Rummagene, which extracts columns of genes from supplementary tables. Genes are given as human symbols even where the study used another organism, and not in the table's order.

Genes (13): MT-ATP6 MT-ATP8 MT-CO1 MT-CO2 MT-CO3 MT-CYB MT-ND1 MT-ND2 MT-ND3 MT-ND4 MT-ND4L MT-ND5 MT-ND6
Column: genes-16-01488.nxml-Table_3-Regions

Paper: PMC12732848
